Gene lists read by software from the paper's tables and supplementary files (Rummagene). Names were converted to human gene symbols, whatever the organism studied; row order is not kept.

Genes (5): GSDMA, GSDMC, GSDME, GSDMB, GSDMD
Column: ADVS-11-2410336.nxml-Table_1-Target

Paper: PMC11653674
